Source: Rummagene, which extracts columns of genes from supplementary tables. Genes are given as human symbols even where the study used another organism, and not in the table's order.

Genes (7): CXCL6, CXCL2, CXCL1, PPBP, CXCL5, CXCL3, CXCL8
Column: KMAB_12_1831880.nxml--Unnamed_0; KMAB_12_1831880.nxml--Chemokine
Caption: inhibit this Ca2+ mobilization induced by 10 nM chemokine for all seven human chemokines (**Table 2**)  In vitro neutralization of 10 nM human or cynomolgus monkey chemokine-induced intracellular Ca2+ mobilization in human CXCR2 transfected HMEC-1 cells measured by FLIPR. Results reported as average ± standard deviation of indicated number of replicates. No Ca2+ mobilization response was observed for cynomolgus monkey CXCL5 or CXCL7, therefore LY3041658 neutralization activity against these chemokines could not be measuredCXCL1CXCL2CXCL3CXCL5CXCL6CXCL7CXCL8

Paper: PMC7671035
